Gene lists read by software from the paper's tables and supplementary files (Rummagene). Names were converted to human gene symbols, whatever the organism studied; row order is not kept.

Genes (14): FKBP10, FKBP11, FKBP14, FKBP15, FKBP1A, FKBP1B, FKBP2, FKBP3, FKBP4, FKBP5, FKBP6, FKBP7, FKBP8, FKBP9
Column: DataSheet_2.xlsx-Table1-Table1_Expression_of_FKBP_gene_family_in_clear_cell_renal_cell_carcinoma_from_TCGA_database_TCGA-KIRC; DataSheet_2.xlsx-Table4-Table4_CNV_information_of_clear_cell_renal_cell_carcinoma_samples_from_TCGA_database
Caption: repositories. The names of the repository/repositories and accession number(s) can be found in the article/**Supplementary Material**  Click here for additional data file

Paper: PMC8406630
